Paper: PMC11710913
Gene lists read by software from the paper's tables and supplementary files (Rummagene). Names were converted to human gene symbols, whatever the organism studied; row order is not kept.

Column: supplementary_qfae091.xlsx-Table_6-Supplementary_Table_6_SMR_and_HEIDI_test_results_of_the_association_between_expression_of_druggable_genes_and_erectile_dysfunction; supplementary_qfae091.xlsx-Table_6-Unnamed_2; supplementary_qfae091.xlsx-Table_7-Unnamed_1
Genes (7): ARL4D, TAGLN2, QDPR, PPP1R14A, NQO1, MDH1, TMEM9
